Gene lists read by software from the paper's tables and supplementary files (Rummagene). Names were converted to human gene symbols, whatever the organism studied; row order is not kept.

Genes (73): ACP3, ADAM17, AKR1C1, ALDOA, AR, AURKA, BCHE, CASP3, CAT, CBR1, CCNA2, CDK2, CDK6, CHEK1, CLIC1, COXFA4L2, CSNK2A1, CTSD, CYP2C9, ERBB4, ESR1, ESR2, F7, FABP4, FABP7, FGF1, FOLH1, GSK3B, GSTP1, HDAC8, HGF, HSPA8, IL2, IMPDH2, JAK2, KDR, LDHB, LTA4H, MAN1B1, MAPK10, MET, MIF, MMP13, MMP3, NOS2, NR3C1, NR3C2, PAK6, PAPSS1, PDE4B, PDE4D, PDE5A, PGD, PGR, PIM1, PPARD, PPARG, PRKACA, PSAP, PSPH, PTPN1, REN, RXRA, SNRPA, SOD2, SRC, TGM3, TK1, TPI1, TTR, TYMS, UCK2, XIAP
Column: molecules-29-01901.nxml-Table_1-Target_Name

Paper: PMC11054111
